Source: Rummagene, which extracts columns of genes from supplementary tables. Genes are given as human symbols even where the study used another organism, and not in the table's order.

Genes (5): KIF5A, SPAST, SPG11, SPG7, ZFYVE26
Column: cells-11-02804.nxml--Disease_Subtype; cells-11-02804.nxml--Gene_Name
Caption: of eight with autosomal recessive inheritance (Figure 1). Detailed genetic findings are listed in **Table 1**  Genetic findings in the analyzed Serbian adult HSP patientsSPASTNM_014946.3SPG7SPG11KIF5AZFYVE26PVS1, PM2, PM4, PP1, PP3, PP4

Paper: PMC9497238
